Source: Rummagene, which extracts columns of genes from supplementary tables. Genes are given as human symbols even where the study used another organism, and not in the table's order.

Genes (14): AFP, MAP2, MSX1, NANOG, NTRK2, PAX6, POU4F1, POU5F1, RBFOX3, SLC17A6, SOX1, SOX17, SOX2, TBX1
Column: 41419_2023_5899_MOESM2_ESM.docx-6-Unnamed_0
Caption: PBMCs from the proband (III-8) and healthy control (IV-6) in the ANSD family (Fig. **S1A**)  Supplementary material

Paper: PMC10293272
